Paper: PMC8593047
Gene lists read by software from the paper's tables and supplementary files (Rummagene). Names were converted to human gene symbols, whatever the organism studied; row order is not kept.

Column: 41598_2021_Article_455.nxml--Analyte
Caption: markers were found to be significantly associated with cirrhosis among those with high (≥ **4**)  REVEAL-HBV odds ratios* and 95% CIs stratified by time to cirrhosis diagnosisp-trendQ2 v. Q1HGFSLAMF1CSF1uPAIL8OPG
Genes (5): CSF1 CXCL8 HGF SLAMF1 TNFRSF11B
